Source: Rummagene, which extracts columns of genes from supplementary tables. Genes are given as human symbols even where the study used another organism, and not in the table's order.

Genes (18): AKR1C1, CAND1, DDHD2, FOLR1, H1-3, H2BC13, H2BC15, H2BC17, H2BC7, H4C3, H4C4, H4C5, H4C8, OS9, PCCA, SFTPC, SYP, TAF7L
Column: lqab124.nxml--Unnamed_0
Caption: Table **5**  Differential dispersion and expression results for the top 20 genes ranked by differential dispersion between normal and lung adenocarcinoma tissue, considering only genes that are in the top 10 enriched GO terms in each of the three ontologiesGeneCAND1H4C5H4C3H2BC17TAF7LH4C4H2CA12H1-3SYPPCCADDHD2H2BC7H2BC15H4C8FOLR1H2BC13H2CA21SFTPCOS9AKR1C1

Paper: PMC8759562
